Paper: PMC13523379
Gene lists read by software from the paper's tables and supplementary files (Rummagene). Names were converted to human gene symbols, whatever the organism studied; row order is not kept.

Column: v1.xml-Table_1-Gene
Genes (5): AICDA TDG TET3 TET2 TET1
